Paper: PMC6524376
Source: Rummagene, which extracts columns of genes from supplementary tables. Genes are given as human symbols even where the study used another organism, and not in the table's order.

Column: plants-08-00084.nxml--Ozone_Treatment_Code
Caption: senescence onset for all 2015 treatments which exhibited significant accelerated senescence is shown in **Table 2**  Accumulated flux (PODYSPEC) at the onset of O3-induced senescence for 2015 treatments which exhibited significant accelerated senescenceLPMBMPHBHPVHBVHP
Genes (5): PPP1CB, HP, DUSP28, MB, RPLP1
